Gene lists read by software from the paper's tables and supplementary files (Rummagene). Names were converted to human gene symbols, whatever the organism studied; row order is not kept.

Genes (23): VCP, TREM2, PRKN, OPTN, SPTBN2, ANXA11, TUBA4A, SIGMAR1, TBK1, TARDBP, SQSTM1, MAPT, GRN, RTN2, CHCHD10, SORL1, C9orf72, EEF2, LRRK2, NOS3, ABCA7, DCTN1, CHMP2B
Column: ENE-32-e70187-s001.docx-0-Mutant_gene

Paper: PMC12062875
